Gene lists read by software from the paper's tables and supplementary files (Rummagene). Names were converted to human gene symbols, whatever the organism studied; row order is not kept.

Genes (42): AARSD1 ADGRA3 AGAP1 CCDC134 DENND4A EBF1 EPHX2 FADS2 FBL GTF3C5 HMGCS1 IARS1 ITCH ITGA1 LCOR LDLR MYO9B NHS NIPSNAP2 NPLOC4 NUP214 PAPPA PIMREG PIP5K1A PLCG2 PLEKHA2 PUS7 QTGAL RAD23B RREB1 SATB2 SCARB1 SEPSECS SLC30A6 SMN1 SNTB2 TNPO1 UBAP2 USP10 USP14 USP33 VPS35L
Column: pone.0177888.s009.docx-0-S4_Table_The_significantly_differentially_expressed_circRNAs_between_YA_and_AA_samples_3
Caption: circRNAs were up-regulated and 11 circRNAs were down-regulated in AA samples (Table 3 and **S4 Table**)  The significantly differentially expressed circRNAs between YA and AA samples.FC, fold change; MRE, miRNA response elements.(DOCX)  Click here for additional data file

Paper: PMC5482436
